Source: Rummagene, which extracts columns of genes from supplementary tables. Genes are given as human symbols even where the study used another organism, and not in the table's order.

Genes (21): ALPL, ARSL, COL1A1, COL1A2, COL2A1, DYNC2H1, DYNC2I2, EBP, EVC2, FGFR3, GNPTAB, IFITM5, OBSL1, PLOD2, PPIB, RUNX2, SBDS, SEC23B, SLC26A2, SLC35A2, TRIP11
Column: AOGS-104-604-s001.docx-3-GROUP_I

Genes (16): BMPER, CHD7, COL11A2, COL1A1, COL1A2, COL2A1, DYNC2H1, DYNC2LI1, EBP, EVC2, FGFR3, IFT122, KIF1B, NIPBL, POR, TRIP11
Column: AOGS-104-604-s001.docx-3-GROUP_II

Genes (24): ADGRG6, ALPL, BLM, BMP2, COL11A2, COL1A2, COL2A1, COL3A1, DCHS1, DLL3, EFTUD2, EHMT1, EVC2, FANCE, FKBP14, GLI3, GNB1, HOXD13, LMOD3, NIPBL, SMARCA4, TBX5, TP63, VEGFA
Column: AOGS-104-604-s001.docx-3-GROUP_III

Genes (51): ACTA1, AHI1, ASPM, BBS10, BICD2, BLTP1, CC2D2A, CEP290, CHD4, CHD7, CHRNG, CLTC, COL1A1, CPLANE1, CTU2, DHCR7, ECEL1, EFTUD2, EP300, ERCC5, FAT4, FGFR2, GLI2, GLI3, HRAS, KANSL1, KIAA0586, MASP1, MNX1, NBN, NEB, NEK1, NIPBL, PIEZO2, PIGN, PKD1, PTEN, PTPN11, RAPSN, RARB, RYR1, SALL1, SAMD9, SCN4A, SLC6A9, TBX5, TCF4, TCTN1, TGFBR1, TMEM94, TP63
Column: AOGS-104-604-s001.docx-3-GROUP_IV

Genes (17): ALG1, CANT1, COL1A1, COL1A2, COL2A1, CUL7, DYNC2H1, EBP, FGFR3, FLNB, HSPG2, IFITM5, MYO18B, NKX3-2, RECQL4, SOX9, TRIP11
Column: AOGS-104-604-s001.docx-3-GROUP_V

Genes (16): AGRN, ALG3, COL1A1, COL2A1, DYNC2H1, ERCC5, EVC, FGFR3, MUSK, NIPBL, RYR2, SOX9, TAPT1, TBC1D32, TRPV4, WNT7A
Column: AOGS-104-604-s001.docx-3-GROUP_VI

Genes (31): ALG1, ALPL, ARSL, COL1A1, COL1A2, COL2A1, CUL7, DYNC2H1, DYNC2I2, EBP, EVC2, FAM111A, FGFR3, FLNB, GNPTAB, HSPG2, IFITM5, IFT172, LBR, NIPBL, OBSL1, PLOD2, PPIB, RECQL4, RUNX2, SBDS, SEC23B, SLC26A2, SLC35A2, SOX9, TRIP11
Column: AOGS-104-604-s001.docx-4-Short_limbs

Genes (24): CHD7, COL11A2, COL1A1, COL1A2, COL2A1, DYNC2H1, DYNC2LI1, ERCC5, EVC, EVC2, FGFR3, IHH, INTU, KIAA0586, KIF1B, MUSK, NEK1, NIPBL, POR, SOX9, TAPT1, TBC1D32, TRIP11, TRPV4
Column: AOGS-104-604-s001.docx-4-Short_limbs_2

Genes (8): BMP2, COL2A1, EFTUD2, FAM111A, NIPBL, SMARCA4, SOX9, TRIP11
Column: AOGS-104-604-s001.docx-4-Micrognathia_Retrognathia; AOGS-104-604-s001.docx-4-Micrognathia_Retrognathia_5

Genes (14): ALPL, COL11A2, COL2A1, CTU2, EFTUD2, FAT4, KANSL1, KMT2D, NEB, NIPBL, PIEZO2, RAPSN, TGFBR1, TMEM94
Column: AOGS-104-604-s001.docx-4-Micrognathia_Retrognathia_3; AOGS-104-604-s001.docx-4-Micrognathia_Retrognathia_7

Genes (9): COL1A2, DCHS1, FGFR3, FKBP14, FLNB, IFITM5, LMOD3, NKX3-2, VEGFA
Column: AOGS-104-604-s001.docx-4-Arthrogryposis

Genes (14): ACTA1, BICD2, BLTP1, COL1A1, ECEL1, ERCC5, HRAS, NEB, RAPSN, RARB, RYR1, RYR2, SCN4A, TGFBR1
Column: AOGS-104-604-s001.docx-4-Arthrogryposis_2

Genes (16): BBS10, CC2D2A, CEP290, CHD4, CPLANE1, DHCR7, DYNC2H1, EHMT1, EP300, EVC, GLI2, GLI3, KIAA0586, OFD1, PIGN, TCTN1
Column: AOGS-104-604-s001.docx-4-Polydactyly

Genes (8): COL1A2, COL2A1, EBP, FGFR3, FKBP14, RECQL4, SOX9, TRIP11
Column: AOGS-104-604-s001.docx-4-Congenital_talipes_equinovarus

Genes (10): ALG3, BLTP1, CHRNG, COL1A1, DHCR7, DYNC2H1, NEB, PIEZO2, SAMD9, TRPV4
Column: AOGS-104-604-s001.docx-4-Congenital_talipes_equinovarus_2

Paper: PMC11919707
